Source: Rummagene, which extracts columns of genes from supplementary tables. Genes are given as human symbols even where the study used another organism, and not in the table's order.

Genes (7): BCL2, TP53, FADD, CASP8, CASP3, FAS, CASP9
Column: 12881_2020_Article_1138.nxml--Gene
Caption: group, only INS/DEL genotype of rs4197 (P = 0.046; OR = 1.940; 95%CI = 1.011–**3**)  Genotypic distribution of the investigated variants for patients with GC in comparison to control group. P-value, OR and 95%CI were obtained with logistic regression adjusted for age, which was done for the genotype as reference in each line (DEL/DEL vs. the other genotypes of that marker, and the same for INS/DEL and INS/INS)BCL2DEL/DELINS/DELINS/INSCASP3CASP8rs59308963CASP9rs61079693FADDFASTP53

Paper: PMC7574166
